Paper: PMC10175245
Source: Rummagene, which extracts columns of genes from supplementary tables. Genes are given as human symbols even where the study used another organism, and not in the table's order.

Column: 41467_2023_38471_MOESM4_ESM.xlsx-Fig_S4-Unnamed_9
Genes (5): CIDEA, PPARG, PPARGC1A, PRDM16, UCP1
